Paper: PMC12365015
Gene lists read by software from the paper's tables and supplementary files (Rummagene). Names were converted to human gene symbols, whatever the organism studied; row order is not kept.

Column: 41598_2025_14600_MOESM1_ESM.xlsx-Sheet1-Unnamed_1
Genes (568): AATF, ABL1, ACAA2, ACKR3, ACVR1, ACVR1B, ADORA1, AEN, AGT, AGTR2, AIFM1, AKT1, ANXA6, APAF1, APPL1, AR, ARHGEF2, ARL6IP5, ARMC10, ARRB2, ASAH2, ATF3, ATF4, ATM, ATP2A1, ATP2A3, ATP5IF1, AVP, BAD, BAG3, BAG5, BAG6, BAK1, BAX, BBC3, BCAP31, BCL10, BCL2, BCL2A1, BCL2L1, BCL2L10, BCL2L11, BCL2L12, BCL2L14, BCL2L2, BCL3, BCLAF1, BDKRB2, BDNF, BECN1, BID, BIK, BIRC6, BLOC1S2, BMF, BMP4, BMP5, BMPR1B, BNIP3, BNIP3L, BOK, BRCA1, BRCA2, BRSK2, BTK, CAAP1, CASP1, CASP10, CASP12, CASP2, CASP3, CASP4, CASP5, CASP8, CASP8AP2, CASP9, CAV1, CCAR2, CCK, CD14, CD24, CD27, CD28, CD38, CD3E, CD44, CD5, CD70, CD74, CDIP1, CDKN1A, CDKN2D, CEBPB, CFLAR, CHAC1, CHCHD10, CHEK2, CIB1, CIDEB, CLU, COA8, COL2A1, CRADD, CREB3, CREB3L1, CRH, CRIP1, CSF2, CSNK2A1, CSNK2A2, CTH, CTNNA1, CTSC, CTTN, CUL1, CUL2, CUL3, CUL4A, CUL5, CX3CL1, CX3CR1, CXCL12, CYLD, CYP1B1, DAB2IP, DAP, DAP3, DAPK1, DAPK2, DAPK3, DAPL1, DAXX, DBH, DCC, DDIAS, DDIT3, DDIT4, DDX3X, DDX47, DDX5, DEDD, DEDD2, DELE1, DEPTOR, DIABLO, DIDO1, DNAJA1, DNAJC10, DNM1L, DPF2, DYRK2, E2F1, E2F2, EDA2R, EIF2AK3, ELL3, ENO1, EP300, EPHA2, EPO, ERBB3, ERCC6, ERN1, ERN2, ERO1A, ERP29, EYA1, EYA2, EYA3, EYA4, FADD, FAF1, FAIM, FAIM2, FAM162A, FAS, FASLG, FASTK, FBH1, FBXW7, FEM1B, FGA, FGB, FGF10, FGFR1, FGFR3, FGG, FHIT, FIGNL1, FIS1, FNIP2, FSTL1, FXN, FYN, FZD9, G0S2, GABARAP, GATA1, GATA4, GCLM, GDNF, GFRAL, GGCT, GHITM, GNAI2, GNAI3, GPER1, GPX1, GRINA, GSDME, GSK3A, GSK3B, GSKIP, GSTP1, GZMB, HDAC1, HERPUD1, HGF, HIC1, HIF1A, HINT1, HIP1, HIP1R, HIPK1, HIPK2, HMGB2, HMOX1, HNRNPK, HRAS, HRK, HSPA1A, HSPA1B, HSPB1, HTRA2, HTT, HYAL2, HYOU1, ICAM1, IFI16, IFI27, IFI27L1, IFI27L2, IFI6, IFNB1, IFNG, IGF1, IKBKE, IL12A, IL19, IL1A, IL1B, IL2, IL20RA, IL33, IL4, IL6R, IL7, INCA1, ING2, ING5, INHBA, INHBB, INS, ITGA6, ITGAM, ITGAV, ITM2C, ITPR1, ITPRIP, IVNS1ABP, JAK2, JMY, JUN, KDM1A, KITLG, KRT18, KRT8, LCK, LGALS12, LGALS3, LRRK2, LTBR, LY96, MADD, MAEL, MAGEA3, MAP2K5, MAP3K5, MAPK7, MAPK8, MAPK8IP1, MAPK8IP2, MAPK9, MARCHF7, MAZ, MCL1, MDM2, MELK, MFF, MIF, MKNK2, MLH1, MLLT11, MMP9, MNT, MOAP1, MPV17L, MSH2, MSH6, MSX1, MUC1, MUL1, MYBBP1A, NACC2, NANOS3, NBN, NCK1, NCK2, NDUFA13, NDUFS3, NFATC4, NFE2L2, NGF, NGFR, NHERF1, NKX3-1, NLE1, NME5, NMT1, NOC2L, NOG, NOL3, NONO, NOS3, NOX1, NR4A2, NUPR1, OPA1, P2RX4, P2RX7, P4HB, PAK2, PAK5, PARK7, PARP1, PARP2, PAWR, PCGF2, PDCD10, PDCD5, PDCD6, PDIA3, PDK1, PDK2, PDPK1, PDX1, PEA15, PELI3, PERP, PF4, PHIP, PHLDA3, PIAS4, PIDD1, PIH1D1, PIK3R1, PINK1, PLAGL2, PLAUR, PLEKHF1, PLSCR3, PMAIP1, PML, POLB, POU4F1, POU4F2, PPARD, PPIA, PPIF, PPM1F, PPP1CA, PPP1R13B, PPP1R15A, PPP2R1B, PPP3CC, PPP3R1, PRDX2, PRELID1, PRKCA, PRKCD, PRKDC, PRKN, PRKRA, PRODH, PSEN1, PSMD10, PSME3, PTEN, PTGIS, PTH, PTPMT1, PTPN1, PTPN2, PTPRC, PTTG1IP, PYCARD, QARS1, RACK1, RAF1, RB1, RB1CC1, RBCK1, RELA, RET, RFFL, RHOT1, RHOT2, RIPK1, RIPK3, RNF183, RNF186, RNF34, RNF41, RPL11, RPL26, RPS27L, RPS3, RPS6KB1, RPS7, RRP8, RTKN2, RTL10, S100A8, S100A9, SCG2, SCN2A, SCRT2, SELENOK, SELENOS, SENP1, SEPTIN4, SERINC3, SERPINE1, SFN, SFPQ, SFRP1, SFRP2, SGMS1, SGPL1, SGPP1, SH3RF1, SHH, SHISA5, SIAH1, SIAH2, SIRT1, SIVA1, SKIL, SLC25A5, SLC35F6, SMAD3, SNAI1, SNAI2, SNW1, SOD1, SOD2, SORT1, SP100, SRC, SRPX, SST, SSTR3, STK11, STK24, STK25, STK3, STK4, STRADB, STX4, STYXL1, SYVN1, TAF9, TAF9B, TCF7L2, TERT, TFDP1, TFDP2, TFPT, TGFB1, TGFB2, TGFBR1, THBS1, TICAM1, TICAM2, TIMM50, TIMP3, TLR3, TLR4, TM2D1, TMBIM1, TMBIM6, TMC8, TMEM102, TMEM109, TMEM117, TMEM14A, TMEM161A, TNF, TNFAIP3, TNFRSF10A, TNFRSF10B, TNFRSF10C, TNFRSF12A, TNFRSF1A, TNFRSF1B, TNFRSF25, TNFSF10, TNFSF12, TOPORS, TP53, TP53BP2, TP63, TP73, TPD52L1, TPT1, TRADD, TRAF1, TRAF2, TRAF7, TRAP1, TRIAP1, TRIB3, TRIM32, TRIM39, TXNDC12, TYROBP, UACA, UBB, UBE2K, UBE4B, UBQLN1, UMOD, UNC5B, URI1, USP28, USP47, VDAC2, VNN1, WDR35, WNT4, WWOX, XBP1, YAP1, YBX3, YWHAB, YWHAE, YWHAG, YWHAH, YWHAQ, YWHAZ, ZC3HC1, ZDHHC3, ZMYND11, ZNF205, ZNF385A, ZNF385B, ZNF622, ZSWIM2

Column: 41598_2025_14600_MOESM1_ESM.xlsx-Sheet1-Unnamed_2
Genes (51): AIM2, BAK1, BAX, CASP1, CASP3, CASP4, CASP5, CASP6, CASP8, CASP9, CHMP2A, CHMP2B, CHMP3, CHMP4A, CHMP4B, CHMP4C, CHMP6, CHMP7, CYCS, ELANE, GPX4, GSDMA, GSDMB, GSDMC, GSDMD, GSDME, GZMB, HMGB1, IL18, IL1A, IL1B, IL6, IRF1, IRF2, NLRC4, NLRP1, NLRP2, NLRP3, NLRP6, NLRP7, NOD1, NOD2, PJVK, PLCG1, PRKACA, PYCARD, SCAF11, TIRAP, TNF, TP53, TP63

Column: 41598_2025_14600_MOESM1_ESM.xlsx-Sheet1-Unnamed_3
Genes (87): ABCC1, ACACA, ACO1, ACSF2, ACSL1, ACSL3, ACSL4, ACSL5, ACSL6, AIFM2, AKR1C1, AKR1C2, AKR1C3, ALOX12, ALOX15, ALOX5, ATG5, ATG7, ATP5MC3, BACH1, CARS1, CBS, CD44, CHAC1, CISD1, CP, CRYAB, CS, CYBB, DPP4, EMC2, FADS2, FANCD2, FDFT1, FTH1, FTL, FTMT, G6PD, GCLC, GCLM, GLS2, GOT1, GPX4, GSS, HMGCR, HMOX1, HSBP1, HSPB1, IREB2, KEAP1, LPCAT3, MAP1LC3A, MAP1LC3B, MAP1LC3C, MT1G, NCOA4, NFE2L2, NFS1, NOX1, NQO1, OTUB1, PCBP1, PCBP2, PEBP1, PGD, PHKG2, PRNP, PROM2, PTGS2, RPL8, SAT1, SAT2, SLC11A2, SLC1A5, SLC39A14, SLC39A8, SLC3A2, SLC40A1, SLC7A11, SQLE, STEAP3, TF, TFRC, TP53, VDAC2, VDAC3, ZEB1

Column: 41598_2025_14600_MOESM1_ESM.xlsx-Sheet1-Unnamed_4
Genes (365): ABL1, ABL2, ACER2, ADRA1A, ADRB2, AKT1, AMBRA1, ATF6, ATG101, ATG13, ATG14, ATG2A, ATG2B, ATG5, ATG7, ATM, ATP13A2, ATP6V0A1, ATP6V0A2, ATP6V0B, ATP6V0C, ATP6V0D1, ATP6V0D2, ATP6V0E1, ATP6V0E2, ATP6V1A, ATP6V1B1, ATP6V1B2, ATP6V1C1, ATP6V1C2, ATP6V1D, ATP6V1E1, ATP6V1E2, ATP6V1G1, ATP6V1G2, ATP6V1H, AUP1, BAD, BAG3, BCL2, BCL2L11, BECN1, BMF, BNIP3, BNIP3L, BOK, C9orf72, CALCOCO2, CAMKK2, CAPN1, CAPNS1, CASP1, CASP3, CDC37, CDK5, CDK5R1, CHMP4A, CHMP4B, CISD2, CLEC16A, CLN3, CLU, CPTP, CSNK2A2, CTSA, CTTN, DAP, DAPK1, DAPK2, DAPK3, DAPL1, DCN, DDIT3, DDRGK1, DEPDC5, DEPP1, DHRSX, DNM1L, DRAM1, DRAM2, EEF1A1, EEF1A2, EIF2AK4, EIF4G1, EIF4G2, ELAPOR1, EP300, EPM2A, ERCC4, ERN1, EXOC1, EXOC4, EXOC7, EXOC8, FBXL2, FBXO7, FBXW7, FEZ1, FEZ2, FLCN, FOXK1, FOXK2, FOXO1, FOXO3, FTH1, FTL, FYCO1, FZD5, GAPDH, GATA4, GBA1, GFAP, GNAI3, GOLGA2, GPR137, GPR137B, GPSM1, GSK3A, GSK3B, HAX1, HDAC6, HERC1, HGF, HIF1A, HMGB1, HMOX1, HSP90AA1, HSPA8, HSPB1, HSPB8, HTR2B, HTRA2, HTT, HUWE1, IFI16, IFNG, IKBKG, IL10, IL10RA, IL4, IRGM, ITPR1, KAT5, KAT8, KDM4A, KDR, KEAP1, KIF25, KLHL22, KLHL3, LACRT, LAMP1, LAMP2, LAMP3, LAMTOR1, LAMTOR2, LAMTOR3, LAMTOR4, LAMTOR5, LARP1, LEP, LEPR, LGALS8, LRRK2, LRSAM1, LZTS1, MAP1LC3A, MAP1LC3B, MAP1LC3C, MAP3K7, MAPK15, MAPK3, MAPK8, MAPT, MCL1, MEFV, MET, MFN2, MFSD8, MID2, MLST8, MT3, MTCL1, MTCL2, MTCL3, MTDH, MTM1, MTMR3, MTMR4, MTMR8, MTMR9, MTOR, NCOA4, NEDD4, NLRP6, NOD1, NOD2, NPC1, NPRL2, NRBP2, NUPR1, OPTN, ORMDL3, OSBPL7, PAFAH1B2, PARK7, PHB2, PHF23, PIK3C2A, PIK3C3, PIK3CA, PIK3CB, PIK3R2, PIM2, PINK1, PIP4K2A, PIP4K2B, PIP4K2C, PJVK, PLEKHF1, PLK2, PLK3, POLDIP2, PRKAA1, PRKAA2, PRKAB1, PRKAB2, PRKACA, PRKAG1, PRKAG2, PRKAG3, PRKD1, PRKN, PSAP, PTPN22, PYCARD, QSOX1, RAB39B, RAB3GAP1, RAB3GAP2, RAB7A, RAB8A, RALB, RASIP1, RB1CC1, RETREG1, RETREG3, RHEB, RIPK2, RMC1, RNF152, RNF41, RNF5, ROCK1, RPTOR, RRAGA, RRAGB, RRAGC, RRAGD, RUBCN, RUFY4, SCFD1, SCOC, SEC22B, SESN1, SESN2, SESN3, SH3BP4, SH3GLB1, SIRT1, SIRT2, SLC38A9, SMCR8, SMG1, SNCA, SNRNP70, SNX32, SNX5, SNX6, SPTLC1, SPTLC2, SQSTM1, SREBF1, SREBF2, STAT3, STBD1, STING1, STK11, STUB1, SUPT5H, SVIP, SYNPO2, TAB2, TAB3, TBC1D14, TBC1D25, TBK1, TEX264, TFEB, TICAM1, TIGAR, TLK2, TMEM150A, TMEM150B, TMEM150C, TMEM39A, TMEM39B, TMEM59, TOMM7, TP53, TP53INP1, TP53INP2, TPCN1, TPCN2, TREM2, TRIB3, TRIM13, TRIM14, TRIM21, TRIM22, TRIM27, TRIM34, TRIM38, TRIM5, TRIM6, TRIM65, TRIM68, TRIM8, TRIML1, TRIML2, TSC1, TSC2, TSPO, UBA5, UBQLN1, UBQLN2, UBQLN4, UCHL1, UFC1, UFL1, UFM1, ULK1, USP10, USP13, USP30, USP33, USP36, UVRAG, VDAC1, VPS13C, VPS13D, VPS26A, VPS26B, VPS35, WAC, WASHC1, WDFY3, WDR24, WDR41, WDR6, WDR81, WIPI2, ZC3H12A, ZKSCAN3, ZMPSTE24

Column: 41598_2025_14600_MOESM1_ESM.xlsx-Sheet1-Unnamed_5
Genes (94): AIFM1, ALOX15, BAX, BCL2, BID, BIRC2, BIRC3, CAMK2B, CAPN1, CAPN2, CASP1, CASP8, CFLAR, CHMP1A, CHMP2A, CHMP2B, CHMP4A, CHMP4B, CHMP4C, CHMP5, CHMP6, CHMP7, CYBB, CYLD, DNM1L, EIF2AK2, FADD, FAF1, FAS, FASLG, FTH1, FTL, GLUD1, GLUD2, HMGB1, HSP90AA1, IFNAR1, IFNAR2, IFNB1, IFNG, IFNGR1, IFNGR2, IL1A, IL1B, IL33, IRF9, JAK1, JAK2, JAK3, MAPK8, MLKL, NLRP3, PARP1, PGAM5, PLA2G4A, PPIA, PPID, PYCARD, RBCK1, RIPK1, RIPK3, RNF31, SHARPIN, SMPD1, SPATA2, SQSTM1, STAT1, STAT2, STAT3, STAT4, STAT5A, STAT5B, STAT6, TICAM1, TLR3, TLR4, TNF, TNFAIP3, TNFRSF10A, TNFRSF10B, TNFRSF1A, TNFSF10, TRADD, TRAF2, TRAF5, TRPM7, TYK2, USP21, VDAC1, VDAC2, VDAC3, VPS4A, XIAP, ZBP1

Column: 41598_2025_14600_MOESM1_ESM.xlsx-Sheet1-Unnamed_6
Genes (19): ATP7A, ATP7B, CDKN2A, DBT, DLAT, DLD, DLST, FDX1, GCSH, GLS, LIAS, LIPT1, LIPT2, MTF1, NFE2L2, NLRP3, PDHA1, PDHB, SLC31A1

Column: 41598_2025_14600_MOESM1_ESM.xlsx-Sheet1-Unnamed_7
Genes (6): ADPRS, AIFM1, HSPA1A, MIF, OGG1, RNF146

Column: 41598_2025_14600_MOESM1_ESM.xlsx-Sheet1-Unnamed_8
Genes (12): ATG5, ATG7, BECN1, CDC42, CDH1, CTNNA1, CYBB, MYH14, RHOA, RNF146, RUBCN, UVRAG

Column: 41598_2025_14600_MOESM1_ESM.xlsx-Sheet1-Unnamed_9
Genes (7): CAMP, ELANE, MIA, MMP1, MPO, PADI4, SLC8A1

Column: 41598_2025_14600_MOESM1_ESM.xlsx-Sheet1-Unnamed_10
Genes (219): ABCA2, ABCB9, ACP2, ACP5, ADGRE2, AGA, AP1B1, AP1G1, AP1M1, AP1M2, AP1S1, AP1S2, AP1S3, AP3B1, AP3B2, AP3D1, AP3M1, AP3M2, AP3S1, AP3S2, AP4B1, AP4E1, AP4M1, AP4S1, ARF1, ARL8B, ARSA, ARSB, ARSG, ASAH1, ATP10B, ATP13A2, ATP6AP1, ATP6V0A1, ATP6V0A2, ATP6V0A4, ATP6V0B, ATP6V0C, ATP6V0D1, ATP6V0D2, ATP6V1H, BLK, BLOC1S1, BLOC1S2, BORCS5, BORCS6, BTK, CBL, CD164, CD300A, CD63, CD68, CD84, CHGA, CLN3, CLN5, CLNK, CLTA, CLTB, CLTC, CLTCL1, CLU, CPLX2, CTNS, CTSA, CTSB, CTSC, CTSD, CTSE, CTSF, CTSG, CTSH, CTSK, CTSL, CTSO, CTSS, CTSV, CTSW, CTSZ, DEF8, DNASE2, DNASE2B, ENTPD4, FER, FERRY3, FES, FGR, FLCN, FOXF1, FTH1, FTL, FUCA1, GAA, GAB2, GALC, GALNS, GATA2, GBA1, GCC2, GGA1, GGA2, GGA3, GLA, GLB1, GM2A, GNPTAB, GNPTG, GNS, GUSB, HDAC6, HEXA, HEXB, HGS, HGSNAT, HMOX1, HPS6, HSPA8, HYAL1, IDS, IDUA, IGF2R, IL13, IL13RA2, IL4, IL4R, KIF1B, KIT, KXD1, LAMP1, LAMP2, LAMP3, LAMTOR1, LAPTM4A, LAPTM4B, LAPTM5, LAT, LAT2, LGALS9, LGMN, LIPA, LRRK2, LYN, M6PR, MAN2B1, MANBA, MAP1LC3A, MAP6, MCOLN1, MFSD8, MILR1, MRGPRX2, MT3, MYH9, NAGA, NAGLU, NAGPA, NAPSA, NCOA4, NDEL1, NEDD4, NEU1, NPC1, NPC2, NR4A3, PDPK1, PIK3C3, PIK3CD, PIK3CG, PIP4K2A, PIP4K2B, PIP4P1, PLA2G15, PLA2G3, PLEKHM1, PLEKHM2, PPT1, PPT2, PSAP, PSAPL1, PTGDR, PTGDS, RAB34, RAB3A, RAB7A, RAC2, RUBCNL, S100A13, SCARB2, SGSH, SLC11A1, SLC11A2, SLC17A5, SMPD1, SNAP23, SNAPIN, SNX16, SNX4, SORL1, SORT1, SPAG9, SPHK2, SQSTM1, STXBP1, STXBP2, SUMF1, SYK, SYTL4, TCIRG1, TFEB, TMEM106B, TPP1, TSLIG3A, UNC13D, VAMP7, VAMP8, VPS33A, VPS33B, VPS4A, ZFYVE16

Column: 41598_2025_14600_MOESM1_ESM.xlsx-Sheet1-Unnamed_11
Genes (6): CA9, CHUK, IKBKB, IKBKG, NFKB1, RELA

Column: 41598_2025_14600_MOESM1_ESM.xlsx-Sheet1-Unnamed_13
Genes (23): AGER, CDK6, CSF3, CTSG, CXCL1, CXCL8, ELANE, GSDMD, HMGB1, MMP9, MPO, MYD88, NOX1, NOX3, NOX4, PADI4, PLA2G7, PRKCA, PRKCB, PRKCZ, PRTN3, TGFB1, TLR2

Column: 41598_2025_14600_MOESM1_ESM.xlsx-Sheet1-Unnamed_14
Genes (34): ATG5, BAX, CALR, CASP1, CASP8, CD4, CD8A, CD8B, CXCR3, EIF2AK3, ENTPD1, FOXP3, HMGB1, HSP90AA1, IFNA1, IFNB1, IFNG, IFNGR1, IL10, IL17A, IL17RA, IL1B, IL1R1, IL6, LY96, MYD88, NLRP3, NT5E, P2RX7, PDIA3, PIK3CA, PRF1, TLR4, TNF

Column: 41598_2025_14600_MOESM1_ESM.xlsx-Sheet1-Unnamed_15
Genes (321): ABHD2, ABHD4, ABL1, ADCY10, AFP, AKT1, AKT2, AKT3, ANGPTL2, ANGPTL4, ANKRD13C, ANXA5, APOBEC3G, AR, ARHGEF7, ATF4, BAD, BAG1, BAK1, BAX, BCAR1, BCL2, BCL2L1, BCL2L11, BCL2L15, BDNF, BID, BIRC3, BIRC5, BMF, BMP6, BNIP3, BNIP3L, BRAF, BRCA2, BRMS1, BSG, BST2, CALR, CASP10, CASP3, CASP6, CASP8, CASP9, CAV1, CBL, CCAR2, CCDC178, CCN1, CCN2, CCN6, CCND1, CCR7, CD151, CD24, CD36, CD44, CD63, CDCP1, CDH1, CDH2, CDH3, CDK11A, CDK11B, CDKN1A, CDKN1B, CDKN2A, CDKN3, CEACAM1, CEACAM3, CEACAM5, CEACAM6, CEBPB, CEMIP, CFLAR, CHEK2, CLDN1, CLU, COL13A1, COL4A2, CPEB2, CPT1A, CRYAB, CSNK2A1, CSPG4, CTNNB1, CTNND1, CTTN, CXCL12, CXCL8, CXCR4, CYCS, DAP3, DAPK1, DAPK2, DOCK1, E2F1, EDA2R, EDIL3, EEF1A1, EEF2K, EGF, EGFR, EIF2AK3, ELANE, ELK1, EPHA2, EPHB6, ERBB2, ETV4, EZH2, FADD, FAS, FASLG, FASN, FGF2, FN1, GDF2, GLI2, GLO1, GLUD1, GRHL2, HAVCR2, HGF, HIF1A, HK2, HMCN1, HMGA1, HMOX1, HRAS, HRC, HSP90B1, HTRA1, IFI27, IGF1, IGF1R, IL17A, IL1RAP, IL6, ILK, INHBB, IQGAP1, ITGA2, ITGA3, ITGA4, ITGA5, ITGA6, ITGA8, ITGAV, ITGB1, ITGB3, ITGB4, ITPRIP, KDM3A, KDR, KL, KLF12, KRAS, LAMA3, LAMB3, LAMC2, LATS1, LGALS1, LGALS3, LMO3, LPAR1, LRP1, LTB4R2, LTF, MAP2K1, MAPK1, MAPK11, MAPK3, MAPK8, MAVS, MCL1, MDM2, MEGF11, MET, MGAT5, MMP11, MMP13, MMP2, MMP9, MNX1, MSLN, MTA1, MTDH, MTOR, MUC1, MYBBP1A, MYC, MYH9, MYO5A, NAT1, NFE2L2, NOTCH1, NOTCH3, NOX4, NQO1, NRAS, NTF3, NTRK1, NTRK2, OLFM3, PAK1, PAK2, PAK3, PAK4, PARP1, PBK, PDCD4, PDGFB, PDGFRB, PDK4, PHLDA2, PIK3CA, PIK3CB, PIK3CG, PIK3R1, PIK3R2, PIK3R3, PIN1, PLAT, PLAU, PLAUR, PLG, PLK1, PPARG, PPP1R13B, PPP2CA, PPP2R1A, PPP2R2A, PPP2R2D, PPP2R5A, PRDX4, PRKACA, PRKCA, PRKCI, PRKCQ, PRP4K, PTEN, PTGS2, PTHLH, PTK2, PTK2B, PTK6, PTPN1, PTPN11, PTRH2, PYCARD, RAC1, RAD9A, RAF1, RANBP9, RB1, RBL2, RELA, RHOA, RHOB, RHOG, RIPK1, ROCK1, RPS6KB1, S100A4, SATB1, SDCBP, SEMA7A, SERPINA1, SESN1, SESN2, SESN3, SFN, SHC1, SIK1, SIK2, SIRPA, SIRT1, SIRT3, SKP2, SLC2A1, SMAD4, SNAI2, SOD2, SP1, SPIB, SPINK1, SRC, STAT3, STK11, TCF7L2, TGFB1, THBS1, TIMP1, TLE1, TLE5, TLN1, TLR3, TNFRSF10B, TNFRSF12A, TNFRSF1A, TNFSF10, TP53, TPM1, TRAF2, TRIM31, TSG101, TUBB3, TWIST1, UBE2C, VEGFA, VPS37A, VTN, XIAP, YAP1, YWHAZ, ZBTB7A, ZEB1, ZEB2, ZNF304, ZNF32

Column: 41598_2025_14600_MOESM1_ESM.xlsx-Sheet1-Unnamed_16
Genes (65): ADGRG1, AKT1, ATF6, ATP23, CAMK2B, CASP3, CASP4, CASP7, CASP9, CCR4, CDK4, CDKN3, CFD, CSF1, CTDSP2, DDIT3, DSTYK, EIF2S1, ERN1, G6PC2, GPR15, GPR153, HACD2, HSPA5, HSPB8, IGF1R, INSRR, ITPR3, LCK, LPAR1, MAP2K2, MAPK1, MAPK14, MAPK8, MARK4, MCU, MKNK2, MYLK, NFKB1, NT5C, PDCD5, PDCD6IP, PEBP1, PHB1, PI4KB, PLPP2, PPP3CA, PRAG1, PRKACG, PRKAG3, RGR, RNF181, RYR1, RYR2, SSTR3, SSTR5, TAAR5, TAAR9, TNFRSF19, TNK2, TP53, UBE2U, UQCRC1, USP10, XBP1

Column: 41598_2025_14600_MOESM1_ESM.xlsx-Sheet1-Unnamed_17
Genes (7): ARF6, CSNK2A1, GIT1, MET, MTOR, PFKFB3, RAC1

Column: 41598_2025_14600_MOESM1_ESM.xlsx-Sheet1-Unnamed_18
Genes (23): AR, AURKA, CTNNA1, CTTN, CXCL8, DIAPH1, EZR, FOXO1, GZMB, KIF2C, LPAR2, MAP1LC3A, MCOLN1, MRTFA, MTOR, MTUS2, PCK2, PIKFYVE, PTK2, RHOA, ROCK1, TNFSF10, TP53
